Paper: PMC7699259
Source: Rummagene, which extracts columns of genes from supplementary tables. Genes are given as human symbols even where the study used another organism, and not in the table's order.

Column: genes-11-01368.nxml--Unnamed_0
Caption: SMARCC1 (2.0%) and SMARCA4 (0.9%) (Figure 2C). For detailed data of expression loss see **Table 2**  Loss of SWI/SNF proteins in squamous bladder cancerARID1APBRM1SMARCC1SMARCC2SMARCA2SMARCA4SMARCB1
Genes (7): ARID1A, PBRM1, SMARCA2, SMARCA4, SMARCB1, SMARCC1, SMARCC2
